Paper: PMC13481752
Source: Rummagene, which extracts columns of genes from supplementary tables. Genes are given as human symbols even where the study used another organism, and not in the table's order.

Column: mmc4.xlsx-S4-_NP_NI_TDP-43_SOD1_WT_PONPC-TDP-43_M337V
Genes (252): AARS1 ABAT ABL1 ACAA1 ACHE ACIN1 ACTN1 ADAM10 ADCY5 ADCY8 ADCY9 ADCYAP1 ADORA1 AKT1S1 AKT3 AMPH AP1S1 AP2A2 AP3S1 APAF1 APP ARC ARHGAP44 ATCAY ATP2B3 ATP6V0C ATP6V1E1 ATP6V1G2 ATP6V1H ATP7A ATP8A2 ATXN3 ATXN7 B4GALT6 BCAS2 BCHE C9orf72 CACNA1B CACNA1C CACNB4 CADM3 CADPS CALM1 CAMK2B CAMK2G CASP3 CAST CCND1 CCS CDK7 CDS1 CHAT CHD4 CHL1 CHMP2B CHRNA7 CHRNB2 CLN3 CNKSR2 CNOT10 CNR1 CNTN1 CNTN4 COL4A1 COL4A2 CPLX1 CXXC1 CYP4X1 DAGLA DCX DDC DDIT3 DGKB DGKE DLG3 DOT1L DRD2 EFNB3 EPHA3 EPHA4 EPHA7 ERLEC1 FGF14 FGF2 FMR1 FN1 FXN GAA GABRB3 GABRG2 GAD1 GAL3ST1 GDNF GFPT1 GGA1 GNAQ GNB5 GNPTAB GPRASP1 GRIA3 GRIA4 GRIK2 GRIN1 GRIN2A GRIN2D GSS GSTP1 GTF2A1 GTF2B GTF2H3 GUCY1B1 HAP1 HEXB HNRNPM HOMER1 HRAS IL10RA INA INPP5F INSR KATNA1 KCNB1 KRAS L1CAM LRP1 LSM2 LSM7 LYPLA1 MAGEE1 MAN2B1 MAP2 MAP2K2 MAPK3 MECP2 MFN2 MMP2 MMRN2 MTA1 MTA2 MTHFR MTO1 NCAM1 NEFH NEGR1 NELFA NELL2 NEO1 NES NKX6-2 NLGN4X NOL3 NOTCH4 NOVA1 NPC2 NPTN NQO1 NRXN1 NSF NTNG1 NTS OLFM3 OPA1 PALM PCSK2 PDE1B PDE4D PFN1 PGK1 PHF2 PHF21A PKN1 PLA2G4C PLA2G6 PLAAT3 PLCB1 PLCB4 PLCL2 PLXNC1 POLR2H POLR2K PPARGC1A PPM1L PQBP1 PRKAA2 PRKCB PRKCSH PRNP PRPF3 PSEN2 PTPRN2 RAB3C RAN RAPGEF2 RET RIMS1 RTN4 RYR2 SART1 SCAMP2 SCN1A SCN2A SEC23A SERPINB6 SF3B2 SHANK2 SIRT2 SLC12A5 SLC18A3 SLC1A1 SLC1A2 SLC4A10 SLC9A6 SLU7 SMN1 SNCA SNCAIP SNCB SOD1 SORL1 SPAST SPTBN2 SRI STAMBPL1 STAT3 STX1A STX1B STX2 SUPT7L SYT1 SYT13 SYT4 TAF10 TAF4 TARDBP TBPL1 TENM2 TFAM TH THY1 TNFRSF10B TNR TOR1A TPM1 TRPV1 UNC13A USP21 USP30 WFS1 XAB2 XBP1 XK ZNF24

Column: mmc4.xlsx-S4-_NP_NI_TDP-43_SOD1_WT_PONPC-Unnamed_2
Genes (232): AGO4 AKT1 AMBRA1 AMIGO2 APC ARID1A ASB7 ASPH ATF3 ATG14 ATG3 ATG9A ATM ATP6V0E1 BAD BAG3 BAG4 BAX BCL2 BCL2L1 BDNF BID BIK BMI1 BNIP3 BOK BRAF BRD2 CALCOCO2 CALR CAMK4 CASP2 CASP6 CASP9 CCDC127 CCNG2 CD47 CD83 CDK20 CDKN1A CHEK1 CHN2 CHUK CKS1B CLSTN1 CNN2 CNTNAP2 COA5 COTL1 COX5B CREB1 CREBBP CREM CSK CSNK2A2 CYCS DAPK1 DICER1 DLG4 DNMT1 DNMT3A DST DUSP7 EED EP300 EPG5 ETS2 FEN1 FGF13 FKBP5 FOS FYN GADD45A GBA1 GCLC GRIA1 GRIA2 GRIN2B GRM3 GRN GSN HDAC1 HDAC4 HDAC6 HIF1A HILPDA HIRA HMGB1 HPRT1 HSPB1 HUS1 IFNAR2 IGF1R IL10RB IQSEC1 IRAK1 IRAK2 IRF2 ISLR2 ITGA7 JAM2 JARID2 JUN KAT2A KAT2B KDM1A KDM1B KDM2B KDM3B KDM4C KDM4D KDM5A KDM5B KDM5D KMT2A KMT2C LAMP1 LDLRAD3 LGMN LINGO1 LMNA LMNB1 MAFB MAP1LC3A MAP2K1 MAP3K1 MAPK14 MAPT MAVS MBD2 MBD3 MCM6 MGMT MPG MSH2 MSN MYC MYD88 NBN NCOR1 NFE2L2 NFKBIA NGFR NLGN1 NLGN2 NPTX1 NRGN NRP2 NTHL1 OPTN PAK1 PCNA PIK3CB PIK3CD PIK3R1 PINK1 PLEKHB1 PLEKHM1 PMS2 PPP3CA PPP3CB PPP3R1 PRDX1 PRKACB PRKAR2B PRKCE PRKDC PROS1 PTEN RAB7A RAD1 RAD50 RALA RB1CC1 RBFOX3 RELA RGL1 RHOA RIPK1 RIPK2 RPA1 RPL28 RPL29 RPL36AL RPL9 RPS10 RPS2 RPS21 RPS3 RPS9 RTN4RL1 S100A10 SALL1 SERPINF1 SERPING1 SHANK3 SIN3A SIRT1 SLC17A6 SLC2A1 SMARCA4 SMARCA5 SMARCD1 SMC1A SQSTM1 SRXN1 STAT1 STMN1 STX18 SUMO1 SUV39H2 SYN2 SYP TADA2B TET1 TIMP1 TMCC3 TMEM64 TNFRSF1A TOPBP1 TP53 TPD52 TRAF3 TUBB3 TUBB4A TXNRD1 ULK1 VEGFA VPS4B WDR5 XIAP XPNPEP1

Column: mmc4.xlsx-S4-_NP_NI_TDP-43_SOD1_WT_PONPC-SOD1_G93A
Genes (216): ABAT ABL1 ACTN1 ADCY8 ADCY9 ADCYAP1 AKT1 AKT1S1 AMIGO1 AP1S1 AP2B1 APAF1 APC ARHGEF10 ARRB2 ARSA ATM ATP6V0D1 ATP6V1E1 ATP6V1G2 ATP8A2 ATXN7 BCHE C9orf72 CA2 CACNA1A CACNA1C CACNB4 CADPS CALB1 CALB2 CAMK2B CAMK2D CCND1 CDC40 CDK5 CDK5R1 CDK7 CDS1 CERS4 CHAT CHD4 CHRNA7 CHRNB2 CLDN15 CLN3 CLN8 CLU CNKSR2 CNR1 CNTN1 COL4A1 COL4A2 COMT CPLX1 CPT1B CREB1 CREBBP CRTC2 CTNS CXCR4 CXXC1 DAGLA DBH DDC DDX23 DGKB DGKE DLAT DLG3 DLGAP1 DNAH1 DRD1 DRD2 EFNA5 EGFL7 EGFR EGR1 ENTPD2 EPHA3 EPHA4 EPHA5 EPHA6 EPHA7 FGF12 FGF2 FN1 FRMPD4 GAA GABRG2 GABRR1 GAD1 GGA1 GPR37 GPRASP1 GRIA3 GRIN1 GRM8 GSS GTF2B GTF2IRD1 GUCY1B1 HAP1 HCN1 HDAC7 HEXB HGF HTRA2 IL13RA1 INPP5F ITGA7 ITPR1 ITPR2 LMNA LSM2 LSM7 LYPLA1 MAP2 MAPK3 MAPK8 MAPKAPK2 MARCO MEAF6 MGMT MMP2 MMRN2 MUTYH MYC MYH10 NAGLU NEFH NEGR1 NELL2 NES NFKBIA NKX6-2 NOL3 NOTCH4 NPC2 NR4A2 NRXN1 NTF3 NTNG1 NTS PALM PARK7 PHF21A PKN1 PLA2G4C PLA2G6 PLAAT3 PLCB3 PLEKHO2 PNKD POLR2J POLR2K POLR2L PPARGC1A PPM1L PPP3CA PPP3CC PPT1 PQBP1 PRKAA2 PRKCA PRKCG PRKCSH PRKN PSMB9 PTDSS1 PTDSS2 PTPRN2 PTPRR RAN RASGRP1 RET RYR1 RYR2 RYR3 SCN1A SERPINB6 SIRT2 SIRT7 SLC12A5 SLC18A2 SLC4A10 SLC8A1 SLC9A6 SMN1 SNCB SORCS3 SORL1 SRC SRI STAT1 STAT3 STX1A SYT4 SYT7 TAF10 TAF4B TARDBP TENM2 TF TFAM TH TLR4 TNR TOR1A TPM1 TSPO U2AF2 UGCG UGT8 USP21 XK

Column: mmc4.xlsx-S4-_NP_NI_TDP-43_SOD1_WT_PONPC-Unnamed_5
Genes (210): ABCC8 ADRA2A AGO4 AKT2 APOE ASB2 ATF3 ATG3 ATG5 ATP6V0E1 ATR B3GNT5 BAG3 BAG4 BCL2 BCL2L1 BDNF BECN1 BID BMI1 BNIP3 BNIP3L CABLES1 CAMK4 CASP2 CASP6 CASP9 CD47 CD83 CD8A CDKN1A CHEK1 CHST8 CKS1B CLIC4 CLSTN1 CNN2 COA5 COTL1 COX5B CREM CRIP1 CSK CYP7B1 DAB2 DLG1 DLG4 DNMT3A DOCK1 DOT1L DUSP7 EED EHMT2 EIF1 EMP1 EP300 EPCAM EPG5 EZH1 FABP5 FANCC FKBP5 FSCN1 GBA1 GRIA1 GRIA2 GRIN2B GRM2 GRM3 GRN GSN GUSB H2AX HAT1 HDAC1 HDAC2 HPRT1 HSPB1 IFNAR2 IGF2R IRAK2 IRF2 ITGAV JAM2 JUN KAT2A KAT2B KDM2B KDM4C KDM4D KDM5C KDM6A KMT2C LACC1 LAMP1 LAMP2 LGMN LIG1 LMNB1 MAFB MAFF MAP2K4 MAP3K1 MAPK12 MBD3 MCM6 MDM2 MEF2C MRE11 MSN MTO1 MYORG NBN NCAPH NCOR2 NFE2L2 NGFR NLGN1 NPTX1 NQO1 NRGN NRM NRP2 NTHL1 OPTN OSGIN1 PACC1 PAK1 PCNA PEX14 PIK3CA PIK3R2 PILRA PILRB PLXDC2 POLE PPFIA4 PRDX1 PRKACA PRKAR2A PRKAR2B PRKCQ PRKDC PROS1 PSEN2 PTGER3 PTMS PTX3 RAB6B RAB7A RAC1 RAD50 RAD51B RAD51C RAD9A RALB RBFOX3 RELB RELN RHOA RIPK1 RIPK2 RPA1 RPL28 RPL36AL RPS21 RPS9 S100A10 SERPINF1 SESN1 SETD1B SETDB1 SIN3A SLC17A6 SLC2A1 SLC44A1 SLC6A1 SMARCA4 SMC1A SOD2 SOX9 SPP1 ST3GAL6 STMN1 SUMO1 SUV39H1 SUV39H2 SYP TADA2B TARBP2 TET1 TGFBR1 TIMP1 TLE3 TMCC3 TMEM64 TNFRSF10B TNFRSF1A TP53 TP53BP2 TPD52 TRIM47 TRPM4 TSPAN18 TUBB3 TXNRD1 ULK1 VCF1 VPS4A XIAP

Column: mmc4.xlsx-S4-_NP_NI_TDP-43_SOD1_WT_PONPC-WT_PONPC
Genes (172): ABL1 ACTN1 ADCY8 ADCYAP1 AKT2 AMIGO1 AP2B1 AP4S1 APAF1 APC APOE ARHGAP44 ARHGEF10 ARRB2 ARSA ATP2B3 ATP6V0E1 ATP8A2 ATXN2 ATXN7 BCHE BCL2 BID BNIP3 C9orf72 CA2 CACNA1B CACNA1C CACNA1D CACNB2 CACNB4 CADPS CALB1 CALB2 CAMK2B CASP6 CCND1 CDC40 CDK5RAP3 CERS2 CHAT CHMP2B CHRNA7 CHRNB2 CNTF COL4A1 COL4A2 CPT1B CREBBP CRTC2 CTNS CUL2 CYCS CYP4X1 DDC DLGAP1 DRD1 EFNB3 ENTPD2 FAS FGF2 FMR1 FRMPD4 GABRA4 GABRB2 GABRR1 GAL3ST1 GGA1 GNB5 GNPTG GPR37 GRIA3 GRIN2B GRM2 GRN GSK3B GTF2H3 GUSB HAP1 HDAC1 HDAC6 HTRA2 HYCC1 IDE IGF1R IKBKB IL10RA IL13RA1 IPCEF1 ISLR2 ITGA7 ITPR1 ITPR2 KCNB1 KEAP1 LCLAT1 LRP1 LSM2 LSM7 MAPKAPK2 MBP MGMT MMP2 MMP24 MMRN2 MTA2 MYD88 MYORG NF1 NFE2L2 NFKBIB NKX6-2 NMB NME5 NOL3 NOS1 NPC1 NPC2 NR4A2 NTF3 NTS PDPK1 PIK3CA PLA2G4C PLA2G6 PLCB4 PLXNC1 PMP22 PNKD POLR2J POLR2L PPP3CC PRKAA2 PRKCQ PRKN PRPF3 PSEN2 PSMB9 PTDSS2 RAB3C RAPGEF2 RASGRP1 RYR3 S100B SCN2A SERPINB6 SGPL1 SIRT1 SIRT7 SLC12A5 SLC4A10 SLC8A1 SNCA SORCS3 STAMBPL1 STAT1 TAF4 TBP TH TLR4 TNFRSF1A TNR TOR1A TP53 TRPV1 TSPO U2AF2 UGT8 UNC13A VEGFA WFS1 XBP1

Column: mmc4.xlsx-S4-_NP_NI_TDP-43_SOD1_WT_PONPC-Unnamed_8
Genes (138): ADRA2A AMBRA1 AMIGO2 ARHGAP24 ASB2 ATF3 ATG14 ATG9A ATM ATR BAD BAG3 BAK1 BCL2L11 BDNF BIK BMI1 BRAF BRD2 BRD3 CABLES1 CALCOCO2 CAMK4 CASP9 CCNG2 CDK20 CHEK1 CHN2 CHST8 CNTNAP2 COA5 CRIP1 CTSS CYP7B1 DAB2 DAPK1 DOCK1 DOT1L EEF2K EPCAM EPG5 ERCC2 EZH1 EZH2 FBLN5 FEN1 FKBP5 FYN GADD45A GBA1 GCLC GRIN2A GRM3 H2AX HDAC4 HELLS IKBKG IL1RAP IRAK2 ITGA6 ITGAV ITGB5 JAM2 JARID2 KDM1B KDM3A KDM5C KDM6A KIT KMT2A KMT2C LACC1 LRRC3 MAP3K1 MAPK14 MAVS MBD3 MCM2 MCM6 MDC1 MEF2C MFGE8 MOBP MYORG NCAPH NFKBIE NQO1 NRGN NTHL1 OGG1 OSGIN1 PCNA PIK3R1 PILRB PLEKHM1 PLXDC2 PMS2 POLE PRKCE PROS1 PTEN PTTG1 PTX3 RAD51B RAD9A RALA RELB RIPK1 RIPK2 RNF8 RPS10 RTN4RL1 SETD7 SETDB1 SHANK3 SLC2A1 SLC44A1 SLC6A1 SMC1A SOCS3 SOD2 SOX9 ST3GAL6 ST8SIA6 SUV39H1 SYP TARBP2 TBC1D4 TGFBR1 TIMP1 TMCC3 TMEM64 TNFRSF10B TSPAN18 UNG VAMP7 VIM WDR5

Column: mmc4.xlsx-S4-_NP_NI_TDP-43_SOD1_WT_PONPC-TDP-43_M337V_SOD1_G93A
Genes (74): ABAT ADCY9 AKT1S1 AP1S1 ATP6V1E1 ATP6V1G2 CDK7 CDS1 CHD4 CLN3 CNKSR2 CNR1 CNTN1 CPLX1 CXXC1 DAGLA DGKB DGKE DLG3 DRD2 EPHA3 EPHA4 EPHA7 FN1 GAA GABRG2 GAD1 GPRASP1 GRIN1 GSS GTF2B GUCY1B1 HEXB INPP5F LYPLA1 MAP2 MAPK3 NEFH NEGR1 NELL2 NES NOTCH4 NRXN1 NTNG1 PALM PHF21A PKN1 PLAAT3 POLR2K PPARGC1A PPM1L PQBP1 PRKCSH PTPRN2 RAN RET RYR2 SCN1A SIRT2 SLC9A6 SMN1 SNCB SORL1 SRI STAT3 STX1A SYT4 TAF10 TARDBP TENM2 TFAM TPM1 USP21 XK

Column: mmc4.xlsx-S4-_NP_NI_TDP-43_SOD1_WT_PONPC-Unnamed_11
Genes (83): AGO4 ATG3 ATP6V0E1 BAG4 BCL2 BCL2L1 BID BNIP3 CASP2 CASP6 CD47 CD83 CDKN1A CKS1B CLSTN1 CNN2 COTL1 COX5B CREM CSK DLG4 DNMT3A DUSP7 EED EP300 GRIA1 GRIA2 GRIN2B GRN GSN HDAC1 HPRT1 HSPB1 IFNAR2 IRF2 JUN KAT2A KAT2B KDM2B KDM4C KDM4D LAMP1 LGMN LMNB1 MAFB MSN NBN NFE2L2 NGFR NLGN1 NPTX1 NRP2 OPTN PAK1 PRDX1 PRKAR2B PRKDC RAB7A RAD50 RBFOX3 RHOA RPA1 RPL28 RPL36AL RPS21 RPS9 S100A10 SERPINF1 SIN3A SLC17A6 SMARCA4 STMN1 SUMO1 SUV39H2 TADA2B TET1 TNFRSF1A TP53 TPD52 TUBB3 TXNRD1 ULK1 XIAP

Column: mmc4.xlsx-S4-_NP_NI_TDP-43_SOD1_WT_PONPC-TDP-43_M337V_SOD1_G93A_WT_PONPC
Genes (41): ABL1 ACTN1 ADCY8 ADCYAP1 APAF1 ATP8A2 ATXN7 BCHE C9orf72 CACNA1C CACNB4 CADPS CAMK2B CCND1 CHAT CHRNA7 CHRNB2 COL4A1 COL4A2 DDC FGF2 GGA1 GRIA3 HAP1 LSM2 LSM7 MMP2 MMRN2 NKX6-2 NOL3 NPC2 NTS PLA2G4C PLA2G6 PRKAA2 SERPINB6 SLC12A5 SLC4A10 TH TNR TOR1A

Column: mmc4.xlsx-S4-_NP_NI_TDP-43_SOD1_WT_PONPC-Unnamed_14
Genes (30): ATF3 BAG3 BDNF BMI1 CAMK4 CASP9 CHEK1 COA5 EPG5 FKBP5 GBA1 GRM3 IRAK2 JAM2 KMT2C MAP3K1 MBD3 MCM6 NRGN NTHL1 PCNA PROS1 RIPK1 RIPK2 SLC2A1 SMC1A SYP TIMP1 TMCC3 TMEM64
